Source: Rummagene, which extracts columns of genes from supplementary tables. Genes are given as human symbols even where the study used another organism, and not in the table's order.

Genes (34): ABCB7, AR, ATN1, ATXN1, ATXN10, ATXN2, ATXN3, ATXN7, C9orf72, CACNA1A, CHCHD2, DCTN1, DMPK, EEF2, FMR1, FXN, GJD2, HS1BP3, HTT, KCND3, NOP56, NOTCH2, PABPN1, PDYN, PHOX2B, PPP2R2B, PRKRA, SIPA1L2, SORT1, SYT14, TBP, THAP1, TUBB4A, WDR45
Column: pone.0361198.s001.docx-0-Next-generation_sequencing_NGS

Genes (23): ADCY5, ATP13A2, ATXN3, CHMP2B, DDRGK1, EIF4G1, FTL, GCA, GGCT, GLUD2, HTRA2, KCNS2, NOS3, PINK1, PRRT2, QPCT, SLC19A3, SPG11, TAF1, TGM2, TIMM8A, TWNK, WWOX
Column: pone.0361198.s001.docx-0-Next-generation_sequencing_NGS_1

Genes (23): ADH1C, ATP1A3, ATXN7, CIZ1, DNAJC13, ELOVL4, FUS, GCA, GGCT, GNAL, HTT, LINGO1, NPC1, PLA2G6, PSEN1, QPCT, SLC1A2, SPR, TARDBP, TGM2, TMEM240, UCHL1, ZNF592
Column: pone.0361198.s001.docx-0-Next-generation_sequencing_NGS_2

Genes (22): AFG3L2, ATP2B3, ATXN8, COASY, DNAJC6, ELOVL5, FXN, GCA, GGCT, GRID2, IFRD1, LRRK2, NR4A2, PLEKHG4, QPCT, RAB29, SLC2A1, SPTBN2, TBP, TGM2, TOR1A, USP46
Column: pone.0361198.s001.docx-0-Next-generation_sequencing_NGS_3

Genes (22): ANO10, ATP6AP2, C19orf12, COQ2, DRD2, FA2H, GBA1, GCA, GGCT, GRM1, IL1B, MAPT, PACRG, PNKD, QPCT, RAB39B, SLC6A3, STUB1, TDP1, TGM2, TOR1B, VPS13A
Column: pone.0361198.s001.docx-0-Next-generation_sequencing_NGS_4

Genes (22): ANO3, ATP7B, C9orf72, CP, DRD3, FBXO7, GCA, GCDH, GGCT, GRN, INPP5F, MC1R, PANK2, POLG, QPCT, RUBCN, SNCA, STX1B, TENM4, TGM2, TPP1, VPS13C
Column: pone.0361198.s001.docx-0-Next-generation_sequencing_NGS_5

Genes (22): APTX, ATXN1, CACNA1A, CWF19L1, DRD5, FBXW7, GCA, GCH1, GGCT, HAPLN4, ITPR1, MCCC1, PPP2R2B, PRKN, QPCT, SETX, SNCAIP, SYNE1, TGM2, TGM6, TRPC3, VPS35
Column: pone.0361198.s001.docx-0-Next-generation_sequencing_NGS_6

Genes (22): ATM, ATXN10, CCDC88C, DCAF17, ECM1, FGF14, GCA, GGCT, GIGYF2, HMOX1, KCNC3, NDUFS4, PARK7, PRKCG, QPCT, SGCE, SNCB, SYNJ1, TGM2, TH, TTBK2, WASF3
Column: pone.0361198.s001.docx-0-Next-generation_sequencing_NGS_7

Genes (83): AAAS, ADCY5, ALDH5A1, ALG8, AP4E1, AR, ARG1, ATAD3A, ATN1, ATP1A3, ATXN1, ATXN10, ATXN2, ATXN3, ATXN7, BCKDHB, C9orf72, CACNA1A, CASK, CEP41, CLN6, COX20, CTC1, CYP7B1, DDHD1, DMPK, DNAJC6, DRD2, EIF2B2, ENTPD1, ETHE1, FBXW7, FMR1, FUS, FXN, GBE1, GJD2, GPT2, HEXB, HTRA2, HTT, INPP5F, KCTD7, L2HGDH, MAPT, MKS1, MSTO1, MTRFR, MVK, NDUFS7, NOP56, NOTCH2, NUBPL, PABPN1, PANK2, PDGFB, PEX6, PHOX2B, PLD3, POLG, PPP2R2B, PRKN, PSEN2, RAB3GAP1, RIC3, RTN2, SCTR, SLC16A2, SLC25A15, SLC9A6, SPAST, ST8SIA2, SYNE1, TBP, TCTN2, THAP1, TMEM67, TRPM7, TUBB4A, VARS2, VRK1, WFS1, ZNF592
Column: pone.0361198.s002.docx-0-Next-generation_sequencing_NGS

Genes (68): AARS2, ADGRG1, ALG1, ALG9, AP4M1, ARL13B, ATCAY, ATP2B3, ATXN10, BCKDK, C19orf12, CAV1, CHCHD10, CLP1, CP, CTDP1, DAGLA, DDHD2, DNM2, DRD3, EIF2B3, EPM2A, EXOSC3, FGF14, FUZ, GCA, GCDH, GGCT, GLB1, GRID2, HIBCH, IBA57, ITPR1, KIF1A, LINGO1, MLC1, MTFMT, NAGS, NDUFS8, NOS3, NUCKS1, PARK7, PDGFRB, PEX7, PLEKHG4, POLR1C, PRKRA, PTRH2, QPCT, RAB3GAP2, RNASEH2B, RTN4IP1, SDHA, SLC17A5, SLC25A46, SNCA, SPG11, STK39, SYNJ1, TCTN3, TGM2, TIMM8A, TOR1A, TSEN2, TWNK, VCP, VWA3B, WWOX
Column: pone.0361198.s002.docx-0-Next-generation_sequencing_NGS_1

Genes (69): ABCB7, ADH1C, ALG11, ALS2, AP4S1, ARL6IP1, ATG5, ATP2B4, ATXN2, BCS1L, C9orf72, CBS, CHCHD2, COASY, CPLANE1, CTSA, DARS1, DDOST, DNMT1, DRD5, EIF2B4, ERCC4, EXOSC8, FLRT1, FXN, GCA, GCH1, GGCT, GLRX5, GRM1, HLCS, IDS, KCNA1, KIF1C, LMNB1, MARS2, MMACHC, MTHFR, NARS2, NEU1, NOTCH3, OFD1, PAX6, PDHX, PGAP1, PLP1, POLR3A, PRNP, PTRHD1, QPCT, RARS2, RNF168, RUBCN, SEPSECS, SLC19A3, SLC2A1, SNCAIP, SPG21, STT3A, SYT14, TDP1, TGM2, TMEM138, TOR1B, TSEN34, UBE3A, VLDLR, WASF3, XK
Column: pone.0361198.s002.docx-0-Next-generation_sequencing_NGS_2

Genes (69): ABCD1, AFG3L2, ALG12, AMACR, AP5Z1, ARSA, ATL1, ATP6AP2, ATXN3, BEAN1, CA8, CC2D2A, CHMP1A, COL18A1, CPS1, CTSF, DARS2, DDRGK1, DOLK, DSTYK, EIF2B5, ERCC6, FA2H, FLVCR1, GAD1, GCA, GCLC, GGCT, GLUD2, GRN, HMOX1, IDUA, KCNA2, KIF5A, LRPPRC, MC1R, MMADHC, MTPAP, NDUFA10, NFU1, NPC1, OPA1, PC, PDX1, PGM1, PMM2, POLR3B, PRPS1, PTS, QPCT, REEP1, RNF170, SACS, SERAC1, SLC1A2, SLC30A10, SNCB, SPG7, STT3B, TAF1, TECPR2, TGM2, TMEM216, TPP1, TSEN54, UCHL1, VPS13A, WASHC5, XRCC4
Column: pone.0361198.s002.docx-0-Next-generation_sequencing_NGS_3

Genes (68): ABHD12, AHI1, ALG13, AMPD2, APOB, ARSI, ATM, ATP7A, ATXN7, BICD2, CACNA1A, CCDC62, CHMP2B, COQ2, CPT1C, CUL4B, DBT, DKC1, DPAGT1, DYNC1H1, EIF4G1, ERCC8, FARS2, FMR1, GALC, GCA, GFAP, GGCT, GM2A, HAPLN4, HS1BP3, IFIH1, KCNC3, KIF7, LRRK2, MCCC1, MPDU1, MTR, NDUFAF2, NGLY1, NPC2, OPA3, PCCA, PDYN, PHYH, PMPCA, PPP2R2B, PRRT2, QDPR, QPCT, REEP2, RNF216, SARS2, SETX, SLC1A3, SLC33A1, SPR, STUB1, TARDBP, TENM4, TGM2, TMEM230, TRAPPC11, TTBK2, USP46, VPS13C, WDR45, ZFR
Column: pone.0361198.s002.docx-0-Next-generation_sequencing_NGS_4

Genes (69): ACACA, AIFM1, ALG2, ANO10, APOE, ARX, ATN1, ATP7B, AUH, BSCL2, CACNB4, CCDC88C, CIZ1, COQ8A, CSF1R, CWF19L1, DCAF17, DLD, DPM1, ECM1, ELOVL4, ERLIN1, FAT2, FOLR1, GAN, GCA, GGCT, GIGYF2, GNAL, HEPACAM, HSD17B4, IFRD1, KCND3, KLC2, LYST, MECP2, MPI, MTRR, NDUFAF6, NHLRC1, NPHP1, OPHN1, PCCB, PEX10, PIK3R5, PNP, PRF1, PRX, QPCT, RAB18, RELN, ROGDI, SCARB2, SGCE, SLC20A2, SLC52A2, SNX14, SPTBN2, STX1B, TBC1D20, TFG, TGM2, TMEM231, TRMT5, TTC19, USP8, VPS35, WDR48, ZFYVE26
Column: pone.0361198.s002.docx-0-Next-generation_sequencing_NGS_5

Genes (69): ACO2, ALDH18A1, ALG3, ANO3, APP, ASL, ATP13A2, ATP8A2, B4GALNT1, BST1, CAMTA1, CCT5, CLCN2, COX10, CSPP1, CYP27A1, DCTN1, DNAJC13, DPM2, EEF2, ELOVL5, ERLIN2, FBXO47, FOXRED1, GBA1, GCA, GGCT, GJA1, GOSR2, HEPH, HSPD1, IL1B, KCNJ10, KLC4, MAG, MFSD8, MPV17, MTTP, NDUFS3, NIPA1, NR4A2, OTC, PCLO, PEX16, PINK1, PNPLA6, PRICKLE1, PSAP, QPCT, RAB29, RETREG1, RPGRIP1L, SCN1A, SIL1, SLC25A1, SLC6A19, SORT1, SQSTM1, SUOX, TBP, TGM2, TGM6, TMEM237, TRNT1, TTPA, UVSSA, VPS37A, WDR73, ZFYVE27
Column: pone.0361198.s002.docx-0-Next-generation_sequencing_NGS_6

Genes (68): ADAR, ALDH3A2, ALG6, AP4B1, APTX, ASS1, ATP1A2, ATRX, BCKDHA, BTD, CAPN1, CEP290, CLN5, COX15, CSTB, CYP2U1, DDC, DNAJC19, DPM3, EIF2B1, ELOVL7, ETFDH, FBXO7, FTL, GBA2, GCA, GGCT, GJC2, GPNMB, HEXA, HTRA1, INPP5E, KCNS2, L1CAM, MAN2B1, MMUT, MRE11, NDUFS4, NKX2-1, NT5C2, PACRG, PDE6D, PEX2, PLA2G6, PODXL, PRKCG, PSEN1, QPCT, RAB39B, RFT1, RRM2B, SCN8A, SIPA1L2, SLC25A13, SLC6A3, SPART, SRD5A3, SURF1, TCTN1, TGM2, TH, TMEM240, TRPC3, TUBB2A, VAMP1, VPS53, WDR81, ZNF423
Column: pone.0361198.s002.docx-0-Next-generation_sequencing_NGS_7

Paper: PMC13712704
